Paper: PMC11447409
Gene lists read by software from the paper's tables and supplementary files (Rummagene). Names were converted to human gene symbols, whatever the organism studied; row order is not kept.

Column: mmc2.pdf-2-Gene_name
Genes (36): CCT2, RPSA, PDIA3, TUBB4B, KRT18, ALDOC, PTBP1, PGK1, RNH1, ACADVL, TUFM, PA2G4, TIMM50, NUDC, KRT8, KRT2, EEF1G, HNRNPK, PKM, GDI2, RPL4, P4HB, ALDOA, HSPA5, ATP5F1A, VIM, TCP1, TP53, HSPD1, KRT19, ACTR3, PDIA6, LMNA, NCEH1, CCT8, ENO1

Column: mmc2.pdf-3-ACTBL2
Genes (13): YARS1, DDX39B, SSB, P4HA1, CCT6A, BASP1, UGP2, HNRNPH1, PCBP1, KRT1, ACAT1, SERPINH1, EIF3E
